Gene lists read by software from the paper's tables and supplementary files (Rummagene). Names were converted to human gene symbols, whatever the organism studied; row order is not kept.

Genes (11): AHR, GPT, ZEB1, CARD9, CRP, TRIB1, PIGR, ACE2, C3, PPP1R3A, CXCL10
Column: fmicb-14-1190939.pdf-9-COVID-19

Paper: PMC10344606
